Paper: PMC3117110
Source: Rummagene, which extracts columns of genes from supplementary tables. Genes are given as human symbols even where the study used another organism, and not in the table's order.

Column: v1.xml-Table_I-Transcripts_up-regulated_by_constitutive_Lin28b_expressionin_vitroa
Genes (10): CCND2, CHI3L1, DKK1, HMGA2, IGF2BP1, KIT, KLK6, LGR5, PROM1, TNS4
